Paper: PMC11618068
Source: Rummagene, which extracts columns of genes from supplementary tables. Genes are given as human symbols even where the study used another organism, and not in the table's order.

Column: 41586_2024_8102_MOESM1_ESM.pdf-14-Oligo_Number
Genes (9): ANPEP, CD2, CD4, CD5, CD6, CD7, CD8A, CD9, MME

Column: 41586_2024_8102_MOESM1_ESM.pdf-15-CD14
Genes (7): CD19, CD22, CD24, CR2, FCER2, FUT4, ITGB2

Column: 41586_2024_8102_MOESM1_ESM.pdf-16-CD25
Genes (8): CD27, CD28, CD33, CD34, DPP4, ITGB1, PECAM1, TNFRSF8

Column: 41586_2024_8102_MOESM1_ESM.pdf-17-CD35
Genes (8): CD36, CD37, CD38, CD40, CD44, ENTPD1, ITGA2B, SPN
